Source: Rummagene, which extracts columns of genes from supplementary tables. Genes are given as human symbols even where the study used another organism, and not in the table's order.

Genes (5): GRK4, GRK6, GRK3, GRK5, GRK2
Column: PRP2-12-e1176-s001.docx-1-Primers

Paper: PMC10853676
